Paper: PMC6088391
Gene lists read by software from the paper's tables and supplementary files (Rummagene). Names were converted to human gene symbols, whatever the organism studied; row order is not kept.

Column: Table_4.XLSX-Hoja1-Unnamed_1
Caption: Supplementary Table **S4**  Click here for additional data file
Genes (130): ABLIM2, ACTG1, ACTR3, ADAMTS4, ADCYAP1R1, AGRN, AKT2, ALOX15, ALS2, APAF1, ARHGDIA, ARHGEF15, BAIAP2, BMP7, BMP8A, BMP8B, CAMK2A, CAPN11, CAPN5, CASP10, CHP1, CLTCL1, CNTFR, CREB1, CRHR1, CRY2, CSNK2A1, DAG1, DOK3, DOK4, DPYSL3, DRD2, EFNA1, EFNB3, EGF, EPHA10, FZD4, FZD7, GABBR1, GABRA4, GABRB3, GABRD, GABRE, GABRP, GFRA1, GFRA4, GLP1R, GLS, GLUL, GNA12, GNAL, GNG7, GOSR2, GRIA3, GRIK3, GRIN1, GSK3A, HAP1, HDAC4, HDAC5, HDAC7, IKBKE, IL1RN, IL36RN, ITGA3, ITGAL, JAK3, KCNH2, KCNJ11, KCNN4, L1CAM, LRP8, MAOA, MAP3K13, MAP3K3, MAPK8IP3, MAPT, MEF2D, MKNK1, NAPG, NCOR1, NFATC4, NOS2, NPR1, NRG1, NTRK3, OPN5, P2RY13, P2RY4, P2RY8, PAK1, PAK4, PAPPA, PDE10A, PER2, PFN2, PLA2G4E, PLCB3, PLCD3, PLXNC1, PNPLA2, POLR2E, PPP2R2C, PPP3R1, PRKACB, PRKCG, PSMB11, PTEN, RGR, RND1, RORA, RORC, SEMA4D, SEMA4G, SLC1A1, SLC38A1, SNCA, SORBS1, SRC, STX16, SUFU, TAS2R20, TGM2, TP53, TYK2, UNC5B, VAV3, WNT10A, WNT3A, WNT7B

Column: Table_3.XLSX-Hoja1-Unnamed_1
Caption: Supplementary Table **S3**  Click here for additional data file
Genes (102): ABLIM2, ACTC1, ADAM10, ADAM15, ADAM19, ADAM23, ADAMTS9, ADCY3, ADRB1, ARHGEF10, ATP2A2, BMP7, CACNA1C, CAMK2A, CAMKK2, CDC42, CDK5R1, CFL2, CHRM2, CNR1, CPLX2, CREB1, CREM, DAG1, DCC, DCX, DOK5, ENPP6, EPHA8, ERBIN, FRS2, FZD10, GLUL, GRIA1, GRIA3, GRIA4, GRM2, HDAC2, HDAC9, HECW1, HERC2, IL36B, IL6ST, IRS2, ITGA5, ITGA6, ITGB3, ITPR1, KALRN, KCNJ3, KCNN3, MAP2K4, MAP3K13, MAP3K2, MARK1, MEF2D, MMP10, NEFH, NEFL, NEFM, NFAT5, NRAS, NRG4, NSF, P2RY13, PDE10A, PDE1A, PDE4D, PDE8A, PER2, PIK3R3, PIKFYVE, PIP4K2C, PIP5K1C, PPP1R12A, PPP1R3D, PRKAR1B, PRKAR2B, PRKCE, PSMD14, PTEN, RAP1A, RAP1B, RAPGEF3, REST, RGS3, ROBO1, ROBO2, RORA, RPS6KA4, RYR3, SDC2, SEMA3A, SEMA6D, SGK1, SLC17A6, SLC32A1, SLC6A1, SP1, TRIO, WASL, WNT5A
